Source: Rummagene, which extracts columns of genes from supplementary tables. Genes are given as human symbols even where the study used another organism, and not in the table's order.

Genes (16): ATP5F1A, ATP5F1B, ATP5F1C, ATP5F1D, ATP5F1E, ATP5MC1, ATP5ME, ATP5MF, ATP5MG, ATP5PB, ATP5PD, ATP5PO, ATPAF2, MT-ATP6, MT-ATP8, OSCP1
Column: pone.0122889.s005.docx-0-Annotationb
Caption: nucleotides in length and a variable number of reads (10–2349) composing the assembled sequences (S1–**S5**)  Characteristics of the new gilthead sea bream assembled sequences of Complex V.(DOCX)  Click here for additional data file

Genes (39): MT-ND1, MT-ND2, MT-ND5, MT-ND6, NDUFA1, NDUFA10, NDUFA11, NDUFA12, NDUFA13, NDUFA2, NDUFA3, NDUFA5, NDUFA6, NDUFA7, NDUFA8, NDUFA9, NDUFAF2, NDUFB1, NDUFB10, NDUFB11, NDUFB2, NDUFB3, NDUFB4, NDUFB5, NDUFB6, NDUFB7, NDUFB8, NDUFB9, NDUFC1, NDUFC2, NDUFS2, NDUFS3, NDUFS4, NDUFS5, NDUFS6, NDUFS7, NDUFV1, NDUFV2, NDUFV3
Column: pone.0122889.s001.docx-0-Annotationb
Caption: nucleotides in length and a variable number of reads (10–2349) composing the assembled sequences (**S1**)  Characteristics of the new gilthead sea bream assembled sequences of Complex I.(DOCX)  Click here for additional data file

Genes (9): CYCS, UQCC1, UQCR10, UQCRB, UQCRC1, UQCRC2, UQCRFS1, UQCRH, UQCRQ
Column: pone.0122889.s003.docx-0-Annotationb; pone.0122889.s008.docx-0-Symbol
Caption: Characteristics of the new gilthead sea bream assembled sequences of Complex III.(DOCX)  Click here for additional data file

Genes (32): MT-ND2, MT-ND5, NDUFA1, NDUFA12, NDUFA2, NDUFA3, NDUFA5, NDUFA6, NDUFA7, NDUFA8, NDUFA9, NDUFAF2, NDUFB1, NDUFB10, NDUFB11, NDUFB2, NDUFB3, NDUFB4, NDUFB5, NDUFB6, NDUFB8, NDUFB9, NDUFC1, NDUFC2, NDUFS2, NDUFS4, NDUFS5, NDUFS6, NDUFS7, NDUFV1, NDUFV2, NDUFV3
Column: pone.0122889.s011.docx-0-Gene_name
Caption: Complete data on liver, white skeletal muscle and heart gene expression are shown in **S11 Table**  Relative gene expression of OXPHOS genes in liver, white skeletal muscle (WSM) and heart of control and fasted fish.(DOCX)  Click here for additional data file

Genes (12): ATP5F1A, ATP5F1B, ATP5F1C, ATP5F1D, ATP5F1E, ATP5MC1, ATP5ME, ATP5MF, ATP5MG, ATP5PB, ATP5PO, ATPAF2
Column: pone.0122889.s011.docx-2-Gene_name

Genes (6): SDHA, SDHAF1, SDHAF2, SDHB, SDHC, SDHD
Column: pone.0122889.s002.docx-0-Annotationb; pone.0122889.s007.doc-0-Symbol
Caption: Characteristics of the new gilthead sea bream assembled sequences of Complex II.(DOCX)  Click here for additional data file

Genes (14): MT-ND2, MT-ND5, NDUFA1, NDUFA12, NDUFA2, NDUFA3, NDUFA5, NDUFA6, NDUFA7, NDUFA8, NDUFA9, NDUFB1, NDUFB2, NDUFB3
Column: pone.0122889.s006.docx-0-Symbol
Caption: concentration of 0.9 μM were used to obtain amplicons of 50–150 bp in length (**S6**)  Forward and reverse primers for real-time PCR of Complex I.(DOCX)  Click here for additional data file

Genes (18): NDUFAF2, NDUFB10, NDUFB11, NDUFB4, NDUFB5, NDUFB6, NDUFB8, NDUFB9, NDUFC1, NDUFC2, NDUFS2, NDUFS4, NDUFS5, NDUFS6, NDUFS7, NDUFV1, NDUFV2, NDUFV3
Column: pone.0122889.s006.docx-1-Symbol
Caption: concentration of 0.9 μM were used to obtain amplicons of 50–150 bp in length (**S6**)  Forward and reverse primers for real-time PCR of Complex I.(DOCX)  Click here for additional data file

Genes (13): ATP5F1A, ATP5F1B, ATP5F1C, ATP5F1D, ATP5F1E, ATP5MC1, ATP5ME, ATP5MF, ATP5MG, ATP5PB, ATP5PO, ATPAF2, OSCP1
Column: pone.0122889.s010.docx-0-Symbol
Caption: concentration of 0.9 μM were used to obtain amplicons of 50–150 bp in length (S6–**S10**)  Forward and reverse primers for real-time PCR of Complex V.(DOCX)  Click here for additional data file

Paper: PMC4398389
